Gene lists read by software from the paper's tables and supplementary files (Rummagene). Names were converted to human gene symbols, whatever the organism studied; row order is not kept.

Genes (560): BPIFB2, P2RY2, CLPSL1, IL17B, PNCK, LDB3, TSGA10IP, HOXA13, ZNF98, SCUBE1, MORN5, CELA2B, HEPACAM2, TNN, HSPB3, AMPD1, G6PC2, SYCN, MFSD2A, ACTC1, TEDC1, EDAR, OXTR, CHIT1, ERP27, ERICH4, ACTG2, BTNL8, ZNF543, SNORC, HOXD9, TNFRSF17, GAST, EGF, SPEG, CPA2, APOB, ORM1, GP2, PAX4, MYOC, CDH17, AMZ1, CYP4F12, SCGB3A1, SAA1, REP15, AGRN, IGF2BP1, SLC38A3, SLAMF7, KRT20, PAX6, C7, FAM181B, TENT5B, PGC, WFDC10B, EMX1, CFAP92, AGMAT, LRRN4, CCN6, MT-ND6, PHKG1, LGR5, NOMO2, KIRREL2, ITIH2, ESPL1, RETNLB, AMY1A, ZIC2, CIBAR2, MAPK4, PCDHA4, ARHGEF38, ALDOA, MMP9, C2CD4A, ATP6V1C2, GGTLC1, SMIM31, LRRC31, AMY1B, ERN2, MUC17, PCK1, CASQ2, DHRS4L2, DLGAP1, VGLL1, CDX2, EIF3L, CELA3B, NOXO1, CXCL6, CADM3, SHISAL2B, SLC16A10, SPINK4, SPMIP8, REG3G, CACNG6, XIRP1, MYBPC1, NHERF4, UMOD, H1-2, GPA33, SYNPO2, NLRP5, AMY2B, CTRC, STK31, WFIKKN1, NXPH4, MEP1A, TCIRG1, TFR2, EPHA7, AGAP9, RIMS1, SIRPG, AQP9, PNLIPRP1, BANF2, IAPP, WFDC1, PABPC3, GRAMD2A, GDNF, PLN, WNT2, SACK1E, TFPI2, ENTPD8, CRYM, SACK1D, ITIH4, ARF5, MCEMP1, CHI3L1, JCHAIN, CST4, GUCA1C, CASKIN1, CXCL13, MOGAT3, GAL, LRRC75A, INS, TNNC2, ADGRA1, PRG4, CCL23, DPEP1, AMHR2, DERL3, GRIP2, KLK12, TINAG, PRPH, ACSBG1, CEL, CYP4B1, HS3ST2, TM4SF19, COLEC11, FCRL3, IL37, UBE2L5, MYOCD, PCP4, COL11A1, FABP1, AMY2A, SULT1A4, AQP2, CTRB2, SLC28A2, ITGBL1, ADTRP, GPR78, GCKR, UBXN10, MS4A1, LENG9, NPIPA9, ALB, CYP2W1, REM2, CENPVL3, ZDHHC11B, LRRC7, FGL1, GAD2, MUC12, USF1, CTRL, GDPD2, NETO1, TM4SF20, TAFA2, SPX, TFF3, TMPRSS5, WNK4, CA4, ZNF18, KCNQ2, TACR2, CELA3A, CELSR3, HPR, KPNA7, MYO7B, UCN3, ATG9B, PCSK1, LRRC26, KLK1, REG1A, ALDOB, MRPL23, SLC30A2, HMGCS2, PITX1, IBSP, PRKN, GLTPD2, MMP8, NPPC, NTS, PRSS41, DNAAF3, PAH, GNMT, GZMK, FCRL1, SLC30A8, IGFL2, GH1, MB, APOE, ADH6, PCSK2, TDRD5, SYT6, LRRC66, CD19, MARCO, CTAGE9, GPC5, GSDMA, ADH1C, CCDC78, CALB1, MYO1A, ASPRV1, TTLL6, SIM2, DQX1, ZNF547, ZNG1F, CCL7, PSAPL1, FKBP2, FAM3D, IGF2BP3, RASAL1, ABRA, FCRLA, SCG3, THBS2, CDH19, TPSG1, TEX11, ADGRG7, FZD9, IGL, CCDC138, CRYBG2, TTBK1, SYNM, APOA1, RNASE2, CR2, PRSS3, DLX5, DKK1, CFAP73, PGA5, AMBP, POU5F1, TAC1, CCDC190, AGXT, SPEGNB, DGKI, COMP, MASP1, SH3TC2, NOS2, SAXO5, PRSS2, SERPINI2, CFAP410, SMIM33, KCNJ5, SLC26A3, NTSR1, ATP10B, CD79A, PLA2G2D, CYP2B6, CCDC17, FABP2, CILP2, SFRP4, NUDT10, DMBT1, GUCY2C, PRSS1, CPA1, IL24, PM20D1, AQP8, SHC4, RSPO3, REG3A, SPATA1, TMEM119, NAPSA, FDCSP, BTBD16, PDCD1LG2, SERPINA3, PHGR1, ITLN2, AMTN, SYDE2, TMEM52, ECE2, GPNMB, GNG3, CDK11B, GFI1B, DES, BMPER, CYP4F3, ASB2, HPDL, MUC2, ATP5MGL, ALDH1A2, SLC13A2, KRT4, COL25A1, HOXA10, ATOH1, CHST5, KIF19, TMEM266, FILIP1, COL10A1, SFRP2, SLC6A4, SLC2A4, NPY, NPIPB11, MIA, SPSB4, NTRK2, KCNIP4, NR1I2, PLA2G2C, KCP, REG1B, ALPI, CLPSL2, KLB, PPFIA3, KRT5, GARIN5A, HSPB7, LONRF3, ANKRD40CL, TNNI3, GJA9, KANK4, FLNC, CHP2, MYLK2, CHRNA3, FAM240C, IYD, KCNE2, CTRB1, TNFSF18, GPR35, TPST2, SYNC, SMYD1, MIOX, LGI1, SPP1, CLPS, CACNA1F, GPR18, DRC7, FAM177B, CYP4F2, PTPRQ, ATP1A2, TMEM82, CCNJL, FITM1, SLC6A19, PTGES3L, DEFA5, CRYBB3, ZIC5, LDLRAD2, PTF1A, IGSF9B, CPB1, SLAMF9, NLRP7, TRIM31, GPHA2, ATP2C2, AXDND1, SERPINB3, LYPD3, HES2, NNAT, CDCA5, SI, CIMAP1C, VPREB3, ESPN, SMPX, IFITM1, HSPB8, XDH, NPFFR2, GALNT8, PPY, PLA2G1B, CHRM2, CDHR2, VIP, HAND1, EPYC, PLA2G2F, CORIN, CORO6, DEFA6, TMEM191B, SLC16A12, UGT2B17, NKX6-2, RBPMS2, GPD1, VSIG8, GIP, PDZRN4, CNMD, DHDH, PCDHA5, ALDH3B2, SPIRE2, FRMD1, TMED6, PCDH20, PRIMA1, RHBDL3, NR0B1, UGT2B15, ZNF707, CLCN1, GREM2, ESM1, CDH16, CNTD1, NRN1L, FABP6, F8A1, BTNL3, JPH2, SFRP5, GATM, PPP1R14D, GRM4, TLE6, MT1H, STIL, RGPD5, MUC15, NXF3, HYKK, ADIPOQ, CNN1, MZB1, C4A, SACK1B, ADH4, CEACAM5, FUT6, KCNK4, RBFOX3, RBPJL, GKN2, LYVE1, ITGAD, CUZD1, AKAP3, MYBPC3, GCG, FCRL5, PLA2G4F, PRAP1, TMEM132B, ALPG, MAB21L2, PTPRR, ANKRD1, CLCA1, FN1, AJAP1, CHGB, RBBP8NL, ERMN, ONECUT3, SLC22A31, NLGN4X, SLC7A9, CD300LB, FOXD2, PNLIP, MATN3, ADGRG3, GRIN1, BCO1, CPNE4, CIDEC, RSPO2, PCP2, SPACA3, CELA2A, CIMIP2C, MOGAT2, DUSP18, FBXW12, AKR1C4, STUM, MYH11, CDHR3, RHCG
Column: mmc6.xlsx-T6_PDAC_pseudobulk_outlier-Unnamed_14
Caption: from the high content of normal pancreatic tissue in the FFPE block (Figure 5G; **Table S5**)  Table S5. Pseudo-bulk gene-expression profiles for each PDAC sample and outlier analysis for FF-polyA-ST and FFPE-polyA-ST, related to Figure 5

Genes (573): CD209, LGALS4, MPC2, COL5A1, MCL1, S100A11, ATF3, IL6, DCN, CD44, SORBS1, SELENOP, BGN, COL1A1, TC2N, FAM3B, PHGR1, AQP5, SLIT3, PIM3, XBP1, NABP1, CREB3L1, RBP2, PLPP2, RAB10, DMBT1, DPYSL3, ANKLE2, AMN, G0S2, PSMB2, ANXA3, RNASE1, MMP11, JUNB, PIEZO1, PLXND1, CCNC, GPX2, TYROBP, SELENOH, APOA4, SPINT2, GALNT3, CCDC80, SDC4, PTPRH, P4HB, SPARCL1, ELF3, PTP4A3, CD63, ITGAX, RAB25, FABP1, ACO2, PPP1R18, PEA15, TMED9, WSB1, LLGL2, KANK2, LTBP4, ADAMTS9, OGN, ANXA5, KLF5, COL10A1, FXYD3, CCL25, DUOXA2, SCOC, CTSS, CRABP2, CHSY1, SERINC2, CLCA1, TIMP1, ASPH, ITGAV, LAMB3, MALL, H2AC13, KDM6B, UBD, CXCL2, LMO7, HSP90AA1, ACTG2, MXRA7, KRT20, C1QB, LSR, GLUL, ACSL5, PCSK5, CDH3, KCTD12, PTPRF, CYP2S1, DEFA5, SERPINF1, LIPF, CNN3, ZEB2, NPDC1, DMPK, ITGA2, EEIG1, SBNO2, SPINK1, ADH1C, S100A10, FMOD, OLFM4, MT1E, ATP5IF1, MYL9, DLC1, LAMC2, ITGB2, MLN, COL6A3, MYO7B, PLCB3, SNRPD1, ITGA3, TNC, CST1, AEBP1, PDZK1IP1, ALPI, MARCKSL1, CCN2, FBP1, HSPG2, DEK, TAGLN2, CTSL, PIK3C2G, CAPNS1, KLK10, SAT2, MT1X, TESC, CLDN15, KARS1, SFRP2, ATXN7L3B, H1-5, S100A4, PDIA6, CALD1, DES, FSTL3, NNMT, CRYAB, PGC, C7, ADAM28, SLC44A4, ADAM9, RGMA, COL6A1, TM4SF5, CYBB, SLC40A1, DDX5, UGT2A3, TMPRSS15, C1QC, HLA-E, TGFBI, THBD, ALDH1B1, ELAPOR1, CLU, TGFBR2, C1R, CMBL, S100A9, MYRF, GPA33, DHRS11, SOD3, MACF1, SMTN, CTSD, VCAN, CCR1, H4C3, TFF3, CTHRC1, MT1G, FLNA, APOE, CNN1, MYH14, PLTP, PBLD, GPX3, LIMS2, SLC39A5, KLF9, JPH2, PPP1R14A, CXCL17, MS4A8, CCDC47, CSTB, SST, TDP2, MMP2, TIMP2, ANXA4, CRISPLD2, ADAMTS4, ITGA5, TAGLN, IL1R1, SELENOM, RNF145, PLEKHG6, SH3YL1, LSP1, ANXA1, ERV3-1, SPIB, UQCRB, TM4SF1, F3, HEBP2, SYNM, EMP3, LAD1, CFH, MPEG1, PALLD, IFI27, SMIM24, COX5A, RCAN1, ITGB6, LAMA4, TACSTD2, EMP1, ARL14, SLC25A4, SERPINA1, THBS4, FBN1, NR1I2, COL1A2, FILIP1L, CFD, FGR, PTX3, MMP7, SYNE2, TNFRSF21, AGRN, EHBP1L1, SCAMP5, CLDN4, ANPEP, MYO15B, LMOD1, EEF2, PRAP1, GSTP1, HBA2, ABHD2, CA9, MFAP4, VIM, CDKN1A, CLDN7, HNF4A, CNN2, MYC, ITM2B, MUC20, SLC5A1, MAT2A, PCK2, MUC6, MUC13, RNF128, MUC3A, APOB, MUC1, COX6C, HSPE1, PALM3, SULT1E1, LAMC1, HLA-DRA, ANXA2, ACKR1, SLC28A2, KRT7, FBLN2, PIGR, A2M, DUSP6, LMNA, ABCC3, PPP1R12C, PKIG, IFI16, LYZ, IRF1, HLA-B, SOCS3, IGFBP3, LYVE1, KCNE3, SACK1D, CNDP2, NHSL3, SLC39A4, NDRG1, HMGB1, CCDC69, CTSE, PHLDB2, RHOB, CEBPD, MME, MAL2, TM4SF20, IL1B, ZG16, H2AC11, ATP1B1, JUP, F13A1, ENO1, CXCL14, CELA3A, KCNMA1, HMGCS2, ZDHHC7, COL3A1, CDC42EP5, TNFSF10, PLEKHO1, SPON2, NFKBIA, NQO1, CXCL12, IFITM2, DHCR24, CSF1R, LUM, LAPTM5, ARID5A, FCGRT, SLC26A3, ALDOB, SMARCE1, TNS1, HDGF, HKDC1, TOP2A, DAB2, MT2A, FOSL2, NR4A1, SLPI, BDKRB2, CST3, TMEM54, EHD1, IFI6, THBS1, MLPH, CHGA, AGPAT2, FMN1, JCHAIN, SPI1, COL6A2, COTL1, PLA2G2A, GOLM1, TPD52, RBPMS, MYH9, FBLN1, LGALS3BP, TFF2, PECAM1, SLC11A1, MEIS3, FLNC, TRAM1, CA2, TPM1, GPRC5A, CYSTM1, SPARC, LBH, EGR1, CD14, C1S, PTMS, CHGB, ZFP36L2, EPCAM, CDHR2, PGM5, DUOX2, KLK11, S100A8, SYNPO2, PLN, FN1, PSAP, MMP14, KLF4, ID1, CLIC4, CD163, GFPT2, HAND2, MRGPRF, PALM2AKAP2, BPIFB1, OAF, GREM1, TMC5, ADAMTS1, DSTN, LCN2, EPHX2, SAMD13, PTGDS, FABP2, METRNL, TYMP, MUC5B, SUMO2, ICAM1, PDLIM7, S100A14, SQSTM1, TFF1, IGFBP4, ADA, PIM1, CPS1, NR4A3, MTDH, MT1F, KRT5, TPM2, KHK, FNBP1, SDC3, LITAF, CTSB, IFI30, CD2AP, ITGB4, LMCD1, ADGRG6, AGR2, ADIRF, PSD, FERMT2, ERBB2, DDR1, TLN1, S100A2, ESRP1, ADH4, TSPAN8, PDIA2, CYP3A5, TNXB, GADD45B, TMED2, CHCHD10, CES2, IER3, MYLK, LGALS1, PTPRE, SLMAP, SLC46A1, DEFA6, CRIM1, EMILIN1, WARS1, S100P, PDLIM3, CD164, MUC5AC, CDHR5, CANT1, SPSB1, PCOLCE, AOC1, REG1A, SLC6A19, THEMIS2, NCOA7, CCDC71L, RGS16, PPP1R12B, SFRP1, EPS8L3, SVIL, MCAM, CLDN18, SOD2, STOM, EPHA2, ANXA10, VSIG1, STARD10, EZR, S100A6, IGFBP7, PMEPA1, GP2, PRUNE2, SLC2A1, SERPINE1, IL6ST, NPNT, CD74, MIF, SRGN, PPDPF, CAVIN1, TIMP3, ITGB1, CKB, ZFP36, MAB21L2, ERO1A, CDH1, KCNMB1, BOC, CCL18, JPT1, EDF1, CD93, BTG2, LPP, FA2H, TSPAN3, POSTN, C3, GSN, B2M, CD81, ACTA2, ERBB3, IL32, CCN1, HSPB6, ARHGEF25, TNFAIP2, SERPINA3, LIMS1, CRIP1, SULF1, DUSP1, ITM2C
Column: mmc7.xlsx-T7_PDAC_cohorts-Unnamed_16
Caption: (cluster 4 and 5), and vascular components (cluster 6) (Figures 6A, 6E, and S4A–S4C; **Table S6**)  Table S6. Cluster biomarkers for PDAC donor A-FF cohort, donor A-FFPE cohort, donor B-FFPE sample, and donor C-FFPE sample, related to Figure 6

Genes (261): KCTD12, IL1B, CCL5, LOX, CLDN7, S100A10, CRISPLD2, MYL9, MYLK, EPCAM, NDUFS6, PSMA7, CTHRC1, COL10A1, EMILIN1, KRT7, LAMC2, TIMP1, FOSB, CXCL8, SPINT2, SCD, PPM1G, DMPK, NR4A3, MELTF, CEACAM5, PPP1R14A, PKIG, NCOA7, GAS1, MUC13, MCAM, CCDC71L, APOE, IGFBP4, SERINC2, MCL1, ACTG2, COL1A2, TAGLN2, HBA2, LUM, PSD, SVIL, OLFM4, COX6B1, BGN, CTSB, LAD1, MUC5B, GSN, HDGF, CTSD, RGMA, FN1, COL11A1, CXCL2, KDM6B, GFUS, CLDN1, GOLM1, MMP2, POSTN, JPH2, DCN, LMO7, C7, GSTP1, LAPTM5, DDX21, HBA1, PLN, IGFBP7, RAB25, IGFBP3, BIRC3, ST14, TCN1, EMP1, ATP5IF1, DUSP1, JUNB, PPDPF, LSR, ISG15, NHSL3, SQSTM1, HSPE1, COL1A1, NCEH1, KLF4, MAL2, ERO1A, SERPINE1, SYNE2, ZFP36, CCN1, SLPI, CXCL5, PTGIS, MMP14, SACK1D, TXN, COL5A2, RARRES2, IFI27, SOD3, MMP11, FSTL1, SFRP4, CTSE, INF2, S100A11, MXRA7, MT2A, LGALS4, ITGB4, TUBA4A, GLUL, C1QC, S100A14, TPM2, SGK1, S100A6, LGALS1, GUCY1A1, CALB2, TAGLN, COL16A1, MUC1, ITGA3, CTSK, SORBS1, GNLY, SPP1, LMCD1, ATP1B1, CHRDL2, LCN2, EIF4A2, HLA-DRA, CD9, MALL, ITGB8, SERPINA3, LGALS3BP, NR4A1, HMOX1, THBS1, DPYSL3, PTPRC, PLAUR, COL3A1, SYNM, STARD10, THBS2, RAB5IF, OLFML2B, SULF1, PTGDS, PRSS23, LY6E, TNC, ITGA6, GREM1, IGF1, ENO1, G0S2, C3, CSTB, IFI30, ITGA5, ADAMTS4, PTN, CXCL12, HTRA1, FBN1, FBLN2, C1QB, SMTN, CLDN4, CLU, PDZK1IP1, AGRN, LLGL2, COL6A3, TACSTD2, BOC, SERPINF1, HSPB6, HLA-DPA1, DES, DMBT1, MYC, ADAMTS1, ACTA2, CCN2, GJB2, COL6A2, SPARCL1, SOCS3, TMBIM1, LMOD1, PLSCR1, TSPAN8, TRIM29, CERCAM, HLA-DMA, NPIPB13, JPT1, C1R, FLNA, COL12A1, RNASE1, RCN3, HSP90AA1, CCT3, TIMP3, TNIP1, SPON2, LYZ, AEBP1, UBD, SPARC, SYNPO2, IFI6, COX5B, CAVIN1, DSTN, MT1E, TNS1, IGFBP5, CXCR4, FXYD3, CKB, MUC4, ALDH1B1, TPM1, NNMT, GADD45B, ATP5F1B, ELF3, TNFSF10, GPX2, VGLL3, FBLN1, VCAN, FBXO32, KCNMB1, CNN1, IL6, COL5A1, PLEKHO1, CLDN3, INHBA, TYROBP, MRC2, MMP7, SDC4, PPP1R12B
Column: mmc7.xlsx-T7_PDAC_cohorts-Unnamed_24

Genes (2200): CENPA, KLHDC2, FKBP6, BECN1, NDUFB11, SYNJ2BP, PKM, MRPL14, RNF157, DUSP22, MTHFD1L, FDPS, WDR91, ACTR1B, ABCD3, CREG1, TRAPPC1, ATP6V1G1, HNRNPA2B1, GGCX, LRRC75A, MEIS2, LONP2, FBH1, MIGA1, BAX, SRSF5, UQCRH, MGLL, CAB39, RPS29, ADCY3, SFT2D2, TOMM40, TNIP1, MRPL23, COX5B, MRPL19, PSMD1, GSK3B, SMDT1, CISD2, PRICKLE1, CD63, SRPRB, STRBP, RUVBL1, CDIP1, OSGEPL1, ACBD6, DDX3X, TM2D1, ATXN10, MAD2L1, NDUFB10, NT5C2, PDCD10, RPA3, DAG1, ZFAND6, SIRAL1, GNB5, CETN3, SAP18, RRAGA, ST3GAL5, AIRE, TSSC4, BMS1, SNAPIN, DHX36, HIGD2A, OST4, CMAS, NT5C3A, NDUFB3, OAT, VRK1, SLC39A6, LMF1, GINM1, LMO1, HTRA2, MCM2, KLHL24, SEC61A1, MDFI, COX4I1, VWF, IGSF3, LAGE3, NRCAM, POU6F1, LIMA1, PLEKHA5, ALDH6A1, ACADS, DTYMK, ETV1, GTF2E2, SPC24, ABCA3, RBM8A, AZGP1, VHL, NFATC2, NUDT5, LAMTOR5, HPF1, INO80B, DDX1, SLC30A9, DGUOK, PTPRJ, OTUD6B, ELOF1, ZC3HC1, TOMM7, HGSNAT, DMXL2, ARRDC3, MIOS, ACAD11, MT-ND4, IDI1, ACOT13, ATG7, UBL4A, SIPA1L2, SELENBP1, GTF3C3, ELOC, MGARP, VMA12, PRSS12, WDR1, TIMM23, MPC2, TOMM20, GNB1, MTFP1, ARHGDIB, UBL5, MRPL15, NBR1, LLPH, NFU1, RMND5B, USP39, COX16, SSU72, BOLA1, ST3GAL6, CLCN7, GUCA1A, DNAJC15, FKBP11, IQSEC1, TDRKH, TM7SF3, SRSF2, ALG6, AKT1, TAX1BP1, SMYD2, BAMBI, SCAND1, MEF2C, REXO2, TPD52L1, MRPS33, RHOQ, CLASP1, PPDPF, TAOK1, SNRPC, MT-ND3, JPH2, RPS26, KRABD3, TTC32, NFIB, WASF1, DIP2C, THSD7A, VGLL3, STIM1, APH1A, CFAP410, PQBP1, ANAPC7, PRDX2, TYMS, PFN2, DLD, PNKD, IFT43, FAM53B, ATP5MJ, ABTB2, PIP4P2, ATP6AP2, AAR2, NF2, PIANP, FDX1, LSS, TMA7, HINT1, UQCRC2, SNAP47, TRIM37, PSMD4, H3-3B, CBY1, ATP5MC2, CPEB4, SNX15, DGKE, H2AZ1, MRPL51, PEX2, NDUFA9, SEM1, GPSM3, RHOG, DAAM1, PGP, U2AF1, AP3D1, MRPL3, FABP5, COPG1, TEX261, RAPGEF6, GUK1, RPS5, AGPAT5, COXFA4, PAXX, RTKN, BTBD3, HPSE, BCL2L13, PPME1, STX18, UFM1, TMOD1, AURKAIP1, NEK6, NT5C, CTNND1, VPS8, SAMTOR, MROH1, MKNK2, EVC2, CCNQ, RDH14, CHSY3, HSD17B12, JTB, KYAT3, ENO3, ZDHHC6, UCHL1, PHPT1, C1GALT1, GSTM2, CYP39A1, RAP1GAP, RPL31, LDB1, CNN2, STXBP2, ANKRD40, ECHDC1, CCT7, TSC22D4, CRYL1, PYROXD2, BOLA2, TXNRD3, NEU1, SPTLC2, RASSF3, SRP72, TMEM14A, LYST, TMEM168, BOLA3, AKT2, RNF167, PLXND1, TMEM126A, LYRM2, TCF19, NDUFA8, MC1R, SH3BP4, SCAMP3, LYSET, RPL12, PLXNC1, NUP50, ATP5IF1, LSM5, BDH1, MID1IP1, UQCR10, RAB11B, SAPCD2, SLC24A5, STX7, UBE2H, CNOT7, MBOAT2, ERH, ATP6V0C, TMEM205, GASK1B, LAMTOR2, MED28, HIGD1A, BSG, PDRG1, FBXO44, PIGS, HINT2, PLXNB2, ARPC3, UQCC2, STAMBP, HPGDS, CSK, HMGN2, COX11, COX7A2L, ITGA4, ATP6V1H, NCEH1, YY1, MVD, IGSF11, SLC44A3, VDAC2, DGCR6, LACTB, PFDN5, MTUS2, MGAT4A, TMEM101, PIGQ, TINAGL1, RTRAF, TMEM147, PHF5A, SYMPK, COG5, ADSL, TNPO3, PET100, TMCO1, ELF2, JAGN1, PADI2, EIF1, TMEM106C, TUBA1B, MRPL30, UNC5C, NDUFS8, GFUS, TBC1D16, TMEM107, DYNLL1, AFF3, SF3A1, MRI1, RTL8B, OGDH, CUEDC2, ENAH, SGSM2, HNRNPA1, TMEM51, SLC48A1, NSD2, CCND2, SPTSSA, NEDD4, WDR6, HDGF, NUDT14, IGBP1, RPL36, NSDHL, PMEL, IDH1, APOLD1, KAZN, YIPF3, CPT1C, ADAMTS20, FEZ1, NDUFB5, ART5, TIA1, SMARCA4, AP2B1, RAF1, UPP2, CDKN1A, SRBD1, RAD51D, GET1, NUDT19, CCDC91, TMEM242, ANAPC13, RASGRP3, HSPBP1, MAGI1, MRPL46, COQ7, EIF3B, GJB2, PSMG4, CERK, DOCK1, QDPR, PSMC2, LRCH3, POP4, SCAP, PLAGL1, TMED4, FKBP4, RACK1, SLC1A5, SENP6, RELCH, NDUFV2, RPL29, SERINC1, ULK4, DCXR, SPTAN1, UBA7, MREG, EEF1B2, ACOT7, NIPAL3, S100A16, TEX2, PPM1H, EXOSC5, CRIPT, TBX2, PARK7, SGCE, MAP3K15, SESN3, FBXW4, IMMT, MET, ARHGAP31, HSP90AA1, RBIS, MEST, SEC11C, ACAT1, UBXN2B, MXD4, EIPR1, CDC37, CYP51A1, ZXDC, COMTD1, MRPS25, RNF181, NDUFA3, CDK16, RBM42, TIAM1, PRELID1, PCBP4, TRAM1, MDH2, GAS2L3, COPS7A, CIAPIN1, PLA2G12A, UBE2A, COPZ1, BCDIN3D, ABCF2, WBP1, MAP3K11, NDUFC1, PIK3R3, GTF2H1, UBB, MBNL1, ALDOC, SQLE, M6PR, HACD1, PPP1R37, TMCC2, RPL39, ABCB8, AGK, ATRX, DDX5, FAM174B, SELENOH, SMIM14, EXD2, TFRC, MRS2, NGRN, NDUFAF7, PRADC1, GANC, CD151, CAPNS1, SLC38A10, KLHL30, AUP1, SMIM20, TPRA1, GART, DCTD, LMAN2L, PELO, RBM10, CAND2, TEN1, SELENOT, ENDOG, ERCC1, HJURP, ANKS1A, DHRS2, SNCA, DPM3, EIF3F, DAP3, CSRP1, MRPL20, DKK3, MRPL34, XTBD1, JOSD2, MSI2, NUDT16L1, PLEKHM1, MTHFD2, PPA2, GMPR, NR4A3, POLR2J, NDUFAB1, DISP1, OCA2, NDUFB2, PMF1, EWSR1, SMPD1, OSTC, DARS1, CHN2, SKP1, SEL1L, TSG101, SF3B1, IRAK1BP1, AHNAK2, PSMB4, BET1, TMSB10, NDUFB6, CDK2AP1, FKBP14, CENPX, KIAA1217, PTPA, CHD4, ZNHIT3, EIF1B, HS3ST1, ARHGEF11, RPS10, SFXN1, RDM1, GBF1, EMC8, UBXN6, PURB, SDHA, ABHD13, FMC1, MAN2B2, MKLN1, LAMA5, SLC12A7, TBC1D9B, FEM1B, NTMT1, PPP6R1, OSBPL6, ADH5, AFDN, ECI2, BCAP29, POLR3K, DSTYK, RC3H2, TMEM42, SCD5, SMPDL3A, CFAP54, TMX2, MAP2K1, SEC13, TBC1D22B, PARL, TIGAR, ANGPT2, ANKRD39, WDR45, EIF2S1, TRA2A, SPC25, CCDC13, AKT1S1, NRP2, HDDC2, DNAJC10, SRP14, SLC31A1, MAP1LC3B, FUNDC2, ST7, COX5A, ZBTB17, DCLK1, SAYSD1, MLF1, TPI1, SCAMP5, MRPS11, VPS53, SCARF2, GPR146, PTPRM, ZDHHC4, RBX1, TMEM223, TLCD4, ATP5MC1, GTF2I, ELOVL7, PEDS1, SDHB, POLDIP3, VIPAS39, RPL7A, PLEKHM2, UBL3, ILF2, MYDGF, COMMD4, EPS8, CELF2, CSNK2B, NDUFAF4, BMI1, COMMD3, ARL8B, RAB38, SOD2, HIKESHI, MRPL37, MRPL50, PLEKHA3, MTX1, ALX1, EEF1A1, MINDY1, MRPL4, POMC, EXOC4, PFDN6, RAD51AP1, DTX3, MED27, PLRG1, ALKBH7, ENHO, ATF3, GBE1, HSD17B8, TOM1L2, ATP6V1C1, ODC1, DNAJC19, DERA, RPN1, ZDHHC15, MAP3K1, PCLAF, ANTKMT, PPP5C, ELOB, ALDH1L1, BRS3, MTSS1, EIF4E3, ERCC5, MRPL2, GTF3C6, TIMM9, PISD, B4GALT4, TSN, SPG21, WBP2, ZFYVE21, TFEB, ABHD10, NDUFV3, ATP6V0E1, GINS4, ALG14, DDX39A, NFIA, TMEM237, PNPLA6, HSPB2, SSBP1, GLO1, SLIRP, SLC35G1, MICAL3, RAPGEF1, MRPS2, CAMK1, GLRX5, DCTN6, MYL6, PHKB, TUSC2, CDK2, DCAF12, GTF3C1, HES6, IMP4, SMIM8, NCALD, GOT1, IP6K1, RNF26, CADM1, SLC2A5, CNNM3, MGRN1, SORD, CHCHD2, RBPMS, MEA1, GALC, MEGF6, UBAC1, APLP2, DNAJC1, PTGDS, ATP6V1D, NAGLU, RPF2, LAMTOR1, CD44, PRKAG2, RTCA, ACAD8, MAGOH, RPS17, COX8A, RPL18, AEBP2, PPP1R9A, ARHGAP9, CCDC124, GALK2, INO80D, COPS9, SPEN, GNG12, MAP2K5, RAD18, NDUFA12, ACYP1, ATP5PO, RSU1, TAMM41, UGP2, MTCH2, SCPEP1, PHACTR2, MCC, HAX1, CYFIP2, BLOC1S2, GPR37, SLC11A2, COX7B, NDUFA6, PTPRS, AKR1B10, PDCD6, NCKAP5L, GALNT6, TMEM11, DAZAP2, RNF7, DCLK2, SMIM10L1, EI24, WDFY1, ANAPC15, COPG2, UQCR11, SUMO3, AIF1L, UXT, UGDH, COA8, JUN, HVCN1, PHB2, TIMM10B, UBE2B, NDUFA1, GSTA1, EZR, TUT4, TRAPPC12, GFM1, SKAP2, NIPSNAP2, SRSF3, ACADL, CRBN, IFI27, CBX4, JARID2, ATP5PF, FOXC1, MYLK, SINHCAF, SLC7A5, ADAM9, ALDH2, RPL22L1, DYNC1H1, MGAT5, MRPL32, DUSP6, AHSA1, ACTG1, MED25, MED10, EIF3G, AP4S1, FLYWCH2, SIRT2, TIMM22, INTU, HADHB, ORMDL2, KGD4, CDKN2D, CALM2, SNX3, BPHL, ADGB, SELENOF, UQCRFS1, LDAH, ATL1, RELL1, FBLN1, FANCD2, NLK, PPP2R3C, RPL36AL, SEC61G, RGL2, HDGFL2, OARD1, PFKL, COPE, ATP6V0A2, PIGF, BUD23, SLC6A17, STX8, APLF, DMRTA2, SNRPG, RAPGEF4, DYNLRB1, PRKACB, ETHE1, GTPBP10, MDN1, BPNT2, WDR90, PLEKHB2, TOM1, HMGN1, RPLP2, MRPL36, ABRACL, NCBP2, WDR4, WDR83OS, CYREN, MAPK14, RAB17, NUBP1, ETS1, STRN4, HNRNPA3, MPZL1, IAH1, SPART, TMEM97, KLHL9, SERP1, HSDL2, VPS52, FXYD1, PRELID2, HMGN3, SLC35B4, BRK1, NDUFA11, TOM1L1, LCMT1, ATP13A2, RNF144A, SLC35A2, MDH1, PLXNA1, POLR2F, GOT2, CHMP6, TMEM144, LBH, VPS45, MCRIP2, NUP210, IFT46, CNBP, KLHL22, CYCS, GORASP1, AKR1A1, SELENOS, CNOT1, CHURC1, FBXO8, DDAH1, ENO1, LYRM9, SLC4A8, CTBP1, HPS5, LIG1, MBD3, BHLHE40, METTL9, ATG3, ABI2, ACLY, ST6GAL1, RAP2B, MAGT1, MGP, RPL10A, ATP6AP1, TAF10, SLC25A39, EMC4, SPSB4, SCNM1, NINJ1, AMDHD2, TMED2, ASCC2, POGK, TBCB, RPS18, BRCA1, ALDOA, MRPL41, CNPY2, NIF3L1, MRPS21, TELO2, CCDC174, CCDC22, ARHGEF10L, MARCKS, TRAPPC3, CFL1, MNS1, PGLS, CKS2, GSDMC, ACTR10, DZIP1, ABCB7, PLEKHA8, MICOS13, PSRC1, ATP9A, ADIPOR2, VTI1B, SHC4, STK25, ETFB, CDIPT, SAAL1, MAPK8IP1, ATP5F1C, ATP11B, ARPC4, MRPL53, ENPP5, GTF2A2, VPS39, CINP, ALKBH6, CNOT6, CLPP, RPL35, LGALSL, PDE6D, EVL, DHX30, TMEM87B, ALDH9A1, FLCN, S100B, COX7A2, SLC25A4, ARL2, IMPA1, DBNL, CLK1, RND2, USF2, DYNC2LI1, ATP6V1F, PGRMC1, MANF, SRSF10, TMEM176B, PCBD2, RPE, PRCC, MTLN, CEP135, CFAP36, TOMM6, CDPF1, LPCAT3, ATP6V0B, CDC42BPB, GABARAPL2, H2AZ2, ATP5PD, PCCA, CDKN2C, GLUL, ESPN, NUP205, CEP164, NBAS, PPIG, TMF1, MRPL12, TMEM258, WDR77, PTDSS2, POLR1C, POLR2A, ARPC5L, DCP1B, KRCC1, NUP133, RAPGEF3, QKI, PPIA, TRPM1, PPP1CC, MORN2, SERGEF, PPP1R11, RAPGEF2, IARS2, SNX19, TXNL4A, EIF2B2, HMGCR, PLXNB1, BRD4, EIF5B, PSTK, REC114, NBN, SMAD5, BCAT2, ACSF3, NSMCE4A, LMTK2, MCOLN3, TBCA, VMA22, SNX1, CHCHD4, GNG7, GUF1, POMP, MTMR10, MRPS9, MRPL18, UPF3B, MACF1, TPP1, MYC, ACOT2, TMEM41B, GPM6A, MCM3, LSM4, UVRAG, DHRS4, LDHA, SF3A3, RPS19, NDUFA5, ETFA, CREB3L2, ISY1, CENPV, TMEM141, COX19, IL10RB, RBM7, KIF16B, TSPAN4, SAR1B, MPDZ, FRZB, INSIG1, SOX10, JKAMP, DNMT3A, SFPQ, MOCS2, GNS, TCP11L1, NAGK, NCBP3, CUL1, BABAM1, SLC25A10, LMBRD1, DLST, HACD2, TMX1, SNRNP27, CCDC136, CLTC, DNAJC27, ECH1, ING4, AVL9, MAZ, FAH, HNRNPM, ALG5, TMEM106B, CMTM5, BIN3, ERG28, MRPS10, STRAP, NACA, TMEM245, EPDR1, ABCF1, PSPC1, HDAC11, CDK5RAP2, TRAPPC6B, GNG10, ARFIP2, AKAP8L, GRPEL1, SASH1, TACC1, ABTB1, DAD1, SPCS2, HAP1, OXLD1, NOL7, NR2C2, LSM2, CD109, TFCP2, ACP1, DCT, RENBP, SCN8A, CPPED1, LRP6, CCN1, ATP6V0E2, DDT, REV1, SQSTM1, PRPSAP1, ATP5F1B, INIP, CHCHD10, TTYH2, SREBF2, ATP5MK, RANGAP1, TRUB2, ABLIM1, DIPK1B, VEGFA, VPS50, KLHDC3, DCTN1, OSTM1, MICOS10, H3-3A, MRPS18A, CDH19, SARDH, CMC2, MYG1, MEGF8, DCDC2, PTBP2, NR4A1, KRTCAP2, VPS26C, CYRIA, SRPK2, CCNG1, EZH2, PDCD4, DDIT3, HYOU1, RAB33B, RFC4, HSPA5, MED29, SLC25A23, LRRC1, ATF6B, CROCC, DNLZ, RAB5B, TIMM10, DPY30, DHCR7, RPL28, NHP2, XRCC6, MALSU1, SDHAF3, SOX6, ECT2, VPS72, SEC61B, ARSG, DPP7, WBP11, UMAD1, TBCC, SLC6A6, COX17, PCYT2, SUCLG2, RSRP1, GULP1, RPS2, PFKP, POLG, NIPSNAP1, TMEM218, BCOR, RBMX, TMEM63B, STUB1, PIGX, CASD1, LPCAT2, PCGF1, GDPD1, ATP1A1, VAMP4, LANCL1, PHLDA1, UQCRB, NIFK, NAXE, CHD1L, AIMP1, FBXO7, ADI1, CCDC40, NDUFA10, TAPT1, PLOD1, FBLN5, WARS1, H1-0, GMDS, SS18L2, LYPLAL1, USP19, RAC1, EYA1, CLMN, TCF12, COX14, PPP1R16B, PRPF4, HNRNPF, RNF4, TCTN2, INKA1, PTCD3, UNC50, VDAC3, IMMP1L, PACS2, ARAF, KXD1, KIF21A, FANCI, RPS9, PHYH, MCM5, PTGR2, ATP5MG, NPPB, RAB14, CLN6, DPM2, PGK1, CTNNBL1, ADCK1, REX1BD, CRLF1, MINDY2, BBIP1, RAPSN, SSBP4, GSTZ1, GABARAPL1, SMARCD1, TIMM8B, SDCBP, FKBP9, BNIP3L, PRKAR1A, MRPL48, ATP6V0A1, SPRY1, TRPV2, TTF2, RRM1, NDUFB7, TIPIN, FZD6, RPL9, PDCD5, PDXK, DUSP4, BAG5, TMEM131, PRDM16, ELAVL1, PYGO1, CENPK, FERMT2, MRPS23, ACSL3, PMPCB, DMAC1, MRPS12, TMC6, GON4L, LAMTOR4, RORA, STRIP1, SNAPC5, SLC61A1, SLC25A26, BABAM2, PRPF8, PRIM2, ATP5MF, MRPL28, URI1, COQ8A, ADM, ATP6V0D1, SRPRA, NPC1, BPNT1, CORO7, H2AJ, GLMP, CDC42EP5, GNPDA1, TSEN34, MAN2A2, ECHS1, METRN, ABHD12, TJP2, MT-CO3, SLC20A2, SSPN, ADGRE5, YBX1, IFT122, NKTR, CUTA, PDK3, MLPH, WNK4, COQ10A, ATG101, ORC2, MRPL57, BCAS2, ZFR, NDUFB9, CITED1, TRAPPC2L, SMIM19, PTS, SNW1, PHKG2, SND1, CWC15, PTPN14, HPRT1, SIRPA, UBE2Q1, RNF5, NDUFA7, TOB1, ANAPC5, DCAF11, PCBP1, PHF14, RPS19BP1, NFKBIB, CRELD1, CALM3, NPHP1, TUBA1A, CHCHD6, MRPL13, KLF2, TEF, GIPC1, ARHGAP30, YEATS4, RRAGD, NACC1, ARF5, PEX19, CD302, VILL, AIFM1, BOC, LSM8, TAF13, C2, GXYLT1, RHEB, EBP, ACAT2, AP1S2, PRODH, CDH2, C2CD2L, INSC, GAA, MOB4, TULP3, DST, USP6NL, CDK4, EMG1, VPS28, KLHDC10, TEDC1, BUB3, TMEM191C, NACC2, COMMD8, TSEN2, HIBADH, AP2A1, XPNPEP1, RPL32, CFL2, PI4KA, ORMDL1, FGFR1OP2, SPR, UQCC5, DNPH1, RPL11, SYPL1, BFSP2, TYR, DBT, CKB, CDCA7L, ACADSB, RABGGTB, CCNB2, PPFIBP2, ARFGEF3, SF3B6, NDUFS1, ASPSCR1, DNAJC9, AHI1, TSTD3P, KIFC3, PATZ1, SCP2, PEAR1, POLR1A, INPP5A, C12orf57, EMC3, GYG1, ZCCHC17, UBE2E3, KIF21B, NEO1, ZBTB38, CERS4, SARAF, GPR137B, SC5D, HAUS5, GSK3A, GNAS, PICK1, ETFRF1, THOC5, TRAF4, STK39, GET3, FBXO42, UBE2S, FUNDC1, TMEM268, FAM120A, MLANA, SMIM11, BDH2, DNAAF2, NUBP2, SGCG, TUBB4B, TM2D3, BAIAP2L1, DNMT1, NATD1, SERF2, GTPBP1, DTNB, OXCT1, DNAL4, CHMP2B, THOC7, SSR2, RCC2, APPBP2, SPEG, CLK4, SYNGR2, TRAPPC6A, ECI1, TMEM208, GJC3, MTMR2, NECAP1, MCCC1, PPM1G, SURF1, SARNP, POLR2I, COA3, L3MBTL3, PRMT3, OPTN, NDUFA13, ACO2, PSMC5, TBX4, GXYLT2, RPS6KA3, RANBP3, PBDC1, CTNNAL1, IMP3, SIVA1, CDCA3, EIF2D, STARD8, MGAT4B, RMND5A, MAPK13, MT-ND2, LDHB, ZSWIM7, SLC39A10, HINT3, SUMO2, SAP30, GFPT1, WSB2, GSTA2, NDUFB4, TEX30, DENND5A, EPN1, MLF2, MFSD1, GGT7, SYDE1, SLC25A13, SLC30A5, FAAP20, UHRF1, CUBN, GPX1, MAT2A, EMC10, RASA3, HSBP1, NKIRAS2, SYTL2, CSAD, GSTA4, HSD17B11, INSIG2, NDUFS6, HS1BP3, CLCN4, ZW10, RFC2, NDUFAF2, HSPE1, TTC3, GSTP1, TMEM176A, TMEM185B, STMN1, ATP5PB, SNX13, FEM1A, ARMC10, PPP2R1B, ADAMTS1, DYNLL2, LGALS7, ACVRL1, RHOJ, PTOV1, EPHA3, CCPG1, SORT1, MRFAP1, PSMC4, PGM1, LOXL3, COG6, MED9, CITED2, PACSIN2, POLR2B, CIPC, E2F6, SLC35B1, MYO5A, PCCB, RPL7L1, MAN1B1, ZMAT5, SRRM2, CLPTM1L, TM7SF2, ARL2BP, ATP5F1E, IER2, CLPTM1, RPS15A, MINDY3, MTPN, ADGRL2, ZMAT3, SDHAF4, PREX2, CCDC167, CMBL, FZD7, CISD1, ASB2, NEDD4L, HDAC2, CCK, MOGS, BLMH, GMPS, CCDC141, MTA1, NME1, AUH, SEMA3B, SH3TC2, UQCRQ, CBX3, WASL, TSPAN12, KLC4, RLIM, ITGB3BP, ATP2A2, DDX25, MLLT1, TMED9, BACE2, LDLRAD3, HNRNPAB, COA5, DERL1, PPP2CA, MRPL42, FGD4, BCAS3, VAMP8, CDC50A, SYNGR1, DHRS7B, SNRNP25, PIKFYVE, DBI, ATP6V1A, NDUFS4, EHD3, IDH3A, PPP1CB, DDR1, SNX17, LEMD2, TRAK2, ARHGDIA, TTC7B, RBMX2, MVB12B, IGSF8, SOX11, LIAS, RPL7, SMARCAD1, SYT4, ZFAND3, UNC119, GALK1, VEGFB, COX6A1, FKBP8, PLA2G2E, CTNNB1, SLC45A2, TRIM63, PAPOLA, RBM28, VAPA, BOP1, INPP5F, AGO2, PTGES3L, PKNOX1, AP3S2, PSENEN, SLC25A5, CORT, JUND, IDH2, SF3B5, CHMP2A, DYNLT3, WIZ, PSEN2, NDUFS5, LONP1, ISCA2, POMGNT1, ATP6V1B2, FBXL19, CDC40, S100A1, SYT9, CCDC127, SLC38A1, SULF2, PTGES3, POLE4, PIN1, AP2S1, FDX2, CIMAP1C, POMK, VCP, SCLY, ING3, RBM3, OCRL, METTL26, MICAL1, ABHD18, IVD, ID2, MSMO1, NIPA2, PRDX1, ALG2, SYNE2, NAA60, ICA1, NSMCE1, MIEN1, MRPS24, CHCHD3, GLRB, SNRPA1, PDIA4, BRI3, EML2, KCTD15, MTMR14, CYB5A, AKAP8, RFXAP, PSMC1, SLC37A3, TRIR, RICTOR, FABP7, ACOX1, POLR2L, HIF1A, BHLHE41, TMEM192, FDFT1, EOGT, LETM1, CYSTM1, SLC37A1, HEBP2, SGIP1, CLSTN3, GGA2, ATP5ME, FXN, NDUFB8, CD2AP, SNRPD2, CNTFR, ZMIZ2, TSPAN7, HOXA10, CIAO2B, MINDY4, NUDCD2, DNAJC3, ARL6IP1, STOX2, DCTPP1, MTCH1, ANP32E, GSTM1, TM4SF1, IFT27, NDUFC2, APPL2, BRWD3, HECTD1, CYC1, ERGIC3, ATP11A, NCAPD2, GPAA1, MPC1, PTRHD1, MEF2D, TMEM160, FBXO22, ETFDH, COMMD9, ARMCX2, PRXL2A, LY96, PAIP2B, GTF2H5, RPA1, CAT, TSPAN10, VPS29, IVNS1ABP, ADGRG1, KLHL13, SUMO1, ARPP19, ACOT1, PDIA6, MAOA, PRR13, UBA1, ARHGEF12, TSPAN13, PLIN3, MAIP1, MCTS1, LTA4H, SLC39A9, EXTL1, RUSC2, MBP, FUCA2, PUM2, L3MBTL2, HEXA, MCEE, TIMM17B, PAM16, GMCL1, BAG6, DCPS, CDKN1B, UBL7, TSLIG3A, CETN2, PARVB, CIAO2A, PSMA3, EEF1AKMT1, KBTBD11, CDHR4, HERPUD1, ATP6V1E1, MIF, TXNRD2, ADHFE1, TRIM44, VTI1A, PRRC2A, SH3GLB2, CENPQ, TMEM9B, HSPD1, ITFG1, DCTN3, GPR143, STAG2, RPS27L, CARD14, ADAM12, GIT1, PRPF18, ASNSD1, BEND6, STK38, PNPLA8, CEBPZOS, MORN4, PSMD8, BCL2, ECSIT, MGST3, CIRBP, MMUT, PEBP1, NDUFS3, RPS25, YBX3, TSNAX, HK2, PGRMC2, RGL3, CSRNP2, ECHDC2, TGIF2, TCN2, HMGCS1, SELENOM, ASL, MT-CO2, ATP1B3, KLHL42, SORBS3, ALDH4A1, ITPKB, PTMA, RPL27, YWHAE, GTF2B, NAMPT, PAX3, CCDC107, TIMCC, NUDT3, SDHD, FOXR2, HIRA, PDS5A, CEP70, SUB1, MRPL24, SAFB2, EPHX1, VAMP2, AEN, CENPW, PPARGC1A, COTL1, SCOC, NECAP2, TYRP1, VDAC1, CPE, RNASEK, DHX15, HK1, RAB27A, DDX46, YJU2, FOS, DTNBP1, ZNRF2, SBF2, GLRX3, PITRM1, SWI5, SDF2L1, RPS7, APOO, MKRN1, FMN1, VAMP5, ANO3, GSTM5, TECPR1, MPRIP, DECR1, SCRN1, ARHGAP39, THYN1, ATPAF1, VAT1, NHERF1, TUBG1, CRIP2, SLC35B2, ZNF219, COX20, PPIL1, PAQR6, PNN, SPARCL1, MRPL44, COX7C, EEF2K, CCDC47, PRIM1, GLE1, PUF60, COX6B1, RPS11, PRKG1, ECHDC3, MYO7A, RHNO1, TMEM14C, WDR35, EEFSEC, TSC2, ATF6, SZRD1, ARFIP1, RBM20, PFDN4, DDX39B, CELA1, HPS3, LONRF1, PAICS, PAQR7, CD81, DYNC1LI1, DIP2B, TTC21B, SEMA6D, COX7A1, MRPL58, CASP2, ITGA9, BPGM, TMEM260, FKBP3, RNPS1, CLK2, NAPA, TMBIM4, LIMCH1, FARSB, ABHD4, PBXIP1, VBP1, GPNMB, RPS16, FLNB, NOL4L, XRCC5, YTHDF3, TMED10, ADGRA3, LSM3, DOCK3, GPD1, FAT1, MYO6, SKIC8, STX12, UAP1L1, QRSL1, DENND2A, AMOTL1, GRAMD1A, MITF, SUCLG1, TSPAN3, NME4, ATP5MC3, SLC7A1, CRYAB, WASF2, NAA80, FUOM, RAN, ITPR1, UCHL3, DQX1, BZW1, DRG1, MCM6, HNRNPH2, MT-ND1, NCKAP1, KLF15, HADHA, PPT2, CADM4, GALM, JAM3
Column: mmc4.xlsx-T3_B16_v_MC38_cluster_biomark-Table_S3
Caption: and immune biomarkers had high concordance within each respective model (Figures S2C and S2H–S2I; **Table S3**)  Table S3. Genes upregulated in B16F10 or MC38 tumor cohort compared with the other tumor type and cluster biomarkers for the integrated B16F10 and MC38 cohorts, related to Figure 3

Paper: PMC9701619 (part 1 of 2)
